Source: Rummagene, which extracts columns of genes from supplementary tables. Genes are given as human symbols even where the study used another organism, and not in the table's order.

Genes (33): POLI, SPDYE21, CREBZF, PFDN1, ZNF157, NELFA, PTPN23, HOMER2, ZNF644, USP17L3, WDR17, PRDM12, ZNF808, VTA1, CTSZ, PXMP2, CDC42SE1, FBXO10, MACF1, MTHFSD, TDP1, MED9, ZNF707, SEC23IP, ACTR8, ROGDI, WDR93, PDZD4, THSD1, MRPL57, RCOR1, ZNF436, SHROOM1
Column: ADVS-11-2400140-s002.xlsx-Sheet1-Gene_name

Paper: PMC11425913
